Gene lists read by software from the paper's tables and supplementary files (Rummagene). Names were converted to human gene symbols, whatever the organism studied; row order is not kept.

Genes (17): AP4M1, PAGE1, CTAG2, AP4E1, FHIP1A, KIAA0319, SLC27A2, RCN3, AAGAB, GLT8D1, CYP1B1, TEPSIN, ATG9A, ADGRG2, AP4B1, AP4S1, ICAM1
Column: mbc-33-ar109-s001.pdf-0-Gene_symbol
Caption: Click here for additional data file

Paper: PMC9635299
